Paper: PMC11340087
Gene lists read by software from the paper's tables and supplementary files (Rummagene). Names were converted to human gene symbols, whatever the organism studied; row order is not kept.

Column: 40364_2024_Article_638.nxml-Table_2-Target
Genes (8): ABL1, BCL6, BTK, FLT3, GSPT1, MAP4K1, MDM2, STAT3
